Source: Rummagene, which extracts columns of genes from supplementary tables. Genes are given as human symbols even where the study used another organism, and not in the table's order.

Genes (1624): SIGLEC1, NEU4, PLPPR3, HESX1, SHE, OTOGL, ZNF704, ZNF395, STING1, PYGL, DGKI, APOL3, ZNF503, IDH1, SSBP2, ZC3H12C, MACC1, TFEC, DNAAF1, WWTR1, GPR68, CPNE2, GJA3, EEPD1, MYOM1, PLPP1, OLFM3, ATG9B, BATF3, CD1A, MYC, TGFB3, CTSE, PNMA2, EDDM13, ZFP14, SEMA4B, TRAF1, FRMD6, KMO, C11orf96, RSBN1L, TEKT5, ITM2A, IL6, CPNE5, SLC35F3, DDX21, FJX1, DPYSL3, DIRAS2, PLD6, AMACR, GABRB2, ITPKB, COL4A5, TMC5, LRRC73, PRKCQ, SOCS3, ADGRD1, INPP5D, CD226, SCNN1A, SERPING1, SH3BP5, TIPE1, DRC10, BMP8B, ATP10A, RAB7B, TMEM71, FOXO4, EFNA1, CFAP46, SNAP91, PDGFD, ZNF74, FAS, DCBLD2, FES, DMTN, NCOA7, ABCB9, KCNQ4, BCAM, RBM43, ACTA2, HSPB7, RIMS4, PCDHB13, XKRX, ARSJ, GAP43, IFI44, ANGPT1, DLX3, RGS8, CTTNBP2, NEURL3, ENHO, NCALD, NGEF, VIM, ARRDC4, OTX1, NET1, SAMD11, IFIT2, SOD2, HSH2D, TNFSF10, BLNK, BANK1, SHC3, ZDHHC11B, CCL8, STARD5, NAPSA, S100B, BCL2L11, RNF125, HS3ST3B1, SLFN12L, MEIS2, SLC41A2, LRRN3, NPR3, ITGA6, HOXA4, SLC29A3, RHOBTB2, LYL1, RGS20, C1orf53, TXK, SLC7A8, MLC1, TACC2, SEMG1, HMCN1, IL36B, C2orf92, ARHGAP15, CEBPA, IFNL1, ZMYM5, FASLG, SATB1, EGLN3, SERPINE1, VSTM2L, SORBS1, PEBP4, ABI2, APOBEC3C, ABHD10, CAV1, TEC, KLF12, FAXDC2, ANXA9, NDRG1, GOLGA8Q, C9, MGAM, IL1RN, NKAPL, MLKL, TRPC1, PARP8, BATF2, CCR1, SKI, DCAF16, IL16, DTX4, ASPHD2, GBP2, XPC, LMO4, ACSS1, TLE1, METTL25, MSMO1, SMAD3, IL36G, GOLPH3L, ZNF318, ATP6V0D2, IL1B, RUFY4, PRG2, SLITRK5, DNASE1, CCL15, PPP1R14C, PCDHB12, RNF166, ATP2B3, DUSP8, PHACTR1, TMEM52B, SH3RF2, SPRY1, ALPK1, TNF, P2RX7, SLC29A1, DNMT3A, TFAP2C, ANKRD66, MVB12B, WNT4, BMF, FA2H, CTH, NTRK2, ERBB3, F2R, SUSD4, CELF2, TNFSF18, GAL, RASL11A, KRT81, ZMYM2, HYDIN, CYSLTR2, CLCF1, GAPT, CCL20, ATG16L1, SLC11A1, GLUD2, SH2D4B, ARC, VWA8, CREG2, ALDH5A1, MS4A6A, TRERF1, STUM, ZNF711, TNRC6B, IL12A, SNN, CSTF1, RASD2, ASCL2, DRAM1, EPB41L4B, GFOD1, TNIP3, CALB2, ZNF280D, SPATA7, SLN, HOXA5, GPT2, CPLX3, TNRC6C, DDIT4L, LMNTD1, GJA1, PELI1, CDNF, KIF26B, ANXA2R, PI4K2A, IDO1, PLPPR4, LSP1, GOLGA8N, SRPX, HTR2A, HK3, RAB3IL1, SLC17A7, DPEP1, VGLL4, GPAT3, OLFML2B, NFE2, CLEC19A, SMIM10, NKX3-2, CPEB1, F2RL3, ZNF608, TMEM215, SFRP1, PLEK, CHD9, IFIH1, ZFP36L2, IL18R1, HOXA9, PDE1C, ZSCAN26, SUOX, SETBP1, INSIG1, HELB, DZANK1, QTRT2, ZKSCAN3, GPR84, C16orf54, SLC17A5, MARCKS, SCLY, ADGRG5, CCL3L1, CCDC102B, C21orf91, PCNX2, FAM131B, NOXA1, STK32C, PIK3R5, DENND1B, ADORA2A, SHISA8, SLC16A13, PDGFB, TSLP, AXIN2, SLC6A16, UBASH3A, CEBPE, CEP126, NMUR1, FAM117A, CXCL8, FCGR3A, SRSF8, ACAD11, ECEL1, MIEF2, FGR, C1RL, POLR3GL, IL21R, SYT17, APOL1, RIMS1, AKAP19, TMEM131L, FER1L6, ZNF532, SLA, SFRP4, IL12B, ADCY8, RAB44, PDLIM1, VAMP1, CTNNA2, DGLUCY, CD7, TMEM92, ATP1A2, PVR, INAVA, PARP15, ING4, TNFAIP2, CHN2, RAP1GAP, MYBPC2, GBP7, PIEZO2, NPR1, PGPEP1, EBF3, PCDH15, LYRM9, ANTXR1, CCDC146, ABI3BP, APOA2, PGR, IRAK3, PDGFRL, NUDT6, UBE2F, CD300LF, FBP1, PIK3C2B, PTPRN2, KCNF1, FHL3, MYB, MRTFB, DNAI1, DOP1B, HCAR3, GP9, TMOD2, CD40, PLEKHA6, EXOC3L1, MDGA1, THRA, HHATL, SEPHS2, PAX6, TCF4, EHD1, TXNIP, CASP5, LAMA3, KLHDC8B, TTC39B, ADCY7, TSPAN9, LRRC4C, USP3, IL27, DPF3, CSPG4, FAM184B, ESYT3, LRP1, TSPAN32, PNMA1, MITF, SDS, LGMN, SUSD2, PCDHB16, OTUD1, CARD10, JAG1, TRPV1, CFAP221, GABBR2, TMEM154, CYBB, EPSTI1, MAPKBP1, PGLYRP2, DNMT3B, NFE2L3, DDO, NEXN, IL10RA, BAAT, C8G, CEL, GATAD2B, TPH2, CABYR, C17orf100, AKAP7, SLAMF9, PPM1K, RNF113A, GCLM, BMI1, USP18, TNS3, TRIM54, SPIB, CALHM6, FAM8A1, TM4SF19, CDH22, AQP10, SH2D3C, MFGE8, TMEM74B, MEF2D, IFIT1, SCN4A, C17orf67, SLC12A8, CD1E, CMPK2, GALNT12, SPTBN1, GNAQ, OLR1, MS4A7, SYPL2, CREB5, CLCN4, CBX8, PDZK1IP1, NCAM2, MOB3B, PEX11A, CC2D2B, SSBP3, CAPN5, ECRG4, TNK2, DDHD1, PIM3, ERF, TPBGL, DAPP1, TLR8, RPGRIP1, RAP2C, DOCK4, UBTD1, USP51, FCGBP, ADAMDEC1, RNF144B, CSF1, LILRB2, CNOT6L, PRR32, DSG2, ENDOD1, GRAMD1B, LASP1NB, RAB6B, LPL, ANXA11, PROS1, GBP6, NGFR, NCF1, MB, LIPA, PCDHB11, DAPK2, RNF213, FNDC7, C1QC, RMND5B, RREB1, IGSF11, GZMM, SOHLH1, JAK3, WTAP, BBS4, PROSER2, PLEKHA4, CASS4, NT5DC4, PNMT, TP63, CLVS1, SLC6A13, ADAMTS10, ACSM5, RHEX, TREM1, ARID2, KDM4A, SEMA3D, GMPR, NECTIN3, SPMAP2, EYA2, PCDHB9, SETDB2, KLK1, CCN4, ARHGEF3, SLAMF8, ALOX5, GPC4, SPEF2, ENTPD1, CCL22, SKIDA1, PTCH1, NHERF2, C1GALT1, SERPINF2, RPS6KA5, PCDHGB7, OASL, NCOA2, LZTS2, EXD3, MPEG1, ITGAL, IRAK1BP1, RNF168, SLC28A3, HTRA4, RASSF7, PLA2G7, IL2RG, ABTB2, CCDC184, ACHE, GM2A, ATP1B2, IKZF1, USP12, CCDC68, VASH2, CD9, ANK1, BOLA1, LRG1, HK2, MEX3A, PHACTR3, PARM1, KLHL6, CCL3, SLC1A2, BMP5, AJM1, TOMM40L, CLEC12A, CACNB1, FCMR, YPEL3, GIMAP1, MAP7D2, DMP1, CXCL11, MMRN2, HCAR2, TBX1, BCL2A1, SLC9A3, THSD7A, NLRP1, TNFSF4, HSPB3, SH3TC2, CTSW, IL1A, RTKN, NEDD9, KCNIP1, HMX2, PLK3, ALPK2, ZNF768, RAMP1, SLC2A3, SGCG, TLR5, NOS3, CX3CR1, PTPN4, ID3, RPS6KA1, SOBP, MINDY2, VANGL1, HDC, MEIKIN, TRIM58, PTPN22, GSC, CD69, CRABP1, ZNF791, TMEM125, IL17B, HIVEP2, PXDC1, SIX1, CD86, FGF9, GPR82, ADGRL3, GNAL, ZNF385A, APOBEC3A, SELE, OSBPL5, GBX2, GOLPH3, ST3GAL1, LMO3, CYP19A1, SLC39A2, PLAAT4, TRIM9, PLEKHG3, PDP2, NAP1L3, SLC26A11, DOCK3, DENND5B, LRRC53, SARDH, CLEC9A, SMAD5, APOA1, PITPNM3, VWC2, P3H2, CENPV, LPXN, CHRM3, NTNG1, GABRA2, LYSMD2, RFTN1, PSAPL1, SRGAP3, PRELID2, ORM2, HAPLN3, MERTK, HEY1, SAC3D1, SNX18, MYH14, ZMYM3, CD38, GDPGP1, SAMD9, RAB27B, GPR65, KIF21A, TSKU, IL4I1, RERGL, IFIT3, BCL9L, PCDH20, TLR7, ERG, GAREM1, KLHL30, SPRY2, SYK, TOX, CHSY1, ARID4A, CCDC149, PCDHB14, PLEKHF1, NTNG2, LAMC3, EDIL3, ZNF48, MMP16, FCRLA, KIT, CHD7, HOMER2, TMEM223, LYN, ZBTB7C, FBXO16, CFAP58, RTP4, HOXA3, RIGI, ARMH1, AMOT, PRKCB, MICAL2, FBXO32, LINGO1, TLX1, MREG, ENC1, CBX4, BAIAP2L2, FRMD3, RAB20, ZNF554, SPIN4, LZTS1, TNC, C6orf132, AK9, MBP, DOCK8, INHBA, KANTR, SRPX2, TNNT3, SLCO4C1, FAM117B, ATP8B1, SEMA6D, TNFRSF9, PURA, MYCL, SP7, EBI3, VASN, RAP2B, ATP13A2, ITPRID2, KSR1, PCDHB3, TMEM53, GPR88, FPR1, TBATA, PILRA, IRX3, OPLAH, PRICKLE1, KLF16, ADAMTS14, IMP3, GPRC5C, KAZALD1, GCNT2, UBTF, DNAAF11, SCUBE1, CD83, MYCBPAP, IL17RE, CPNE6, DGKZ, UBE4B, CRACDL, PCDH7, ATP1B4, IQCN, IGSF1, NUMBL, NRP2, CALCRL, FGD3, RASA1, ARAP2, SYTL1, CASP1, EFR3B, GSTA4, POPDC2, DNAJC5G, MNDA, LDHD, ZSCAN30, BTC, TIAM1, CEP19, ARL4D, GFRA2, ETNK2, SLC1A4, WNT11, CD1D, TIE1, CDA, EPDR1, HDAC5, CASP10, SNCB, AFAP1L1, FAM20C, MTHFR, CDKL1, CDR2L, ARL4A, NPPC, GPR174, CLU, SHOX2, SELENOP, SAXO4, ETV3, LDLRAP1, GSE1, LIMD2, FRMD4A, TRIM22, TAGAP, RAB11FIP4, FOLR1, C2CD4B, ADIPOR2, PXYLP1, ABRA, SPECC1, ABHD4, NLRC3, CTSS, GFPT2, STYK1, UBXN11, KCNA3, TIPE2, MSC, CCSAP, ZNF366, KLHL41, DBH, NSL1, GBP5, LIPH, SPTLC3, ARHGAP29, PHF21A, MYO7A, OSBPL7, TSHZ1, ADAMTSL2, PHF3, RPRD2, SGK1, CIB3, LST1, S100A12, CRABP2, HEY2, ERBB4, ANKRD36B, SLC13A3, ZNF827, DUSP7, ADORA3, CDK14, GIT2, SLFN13, SLC20A1, ADGRE3, TIFAB, ACSS3, CSF1R, KHDC1L, EGR2, GABRG2, OXCT2, INIP, LSAMP, MAF, TMEM121, BAALC, SLCO4A1, LNX2, ADGRG1, TBKBP1, ZNF425, HAND2, PARP9, SERPINE2, SLCO2B1, RBM38, DOK1, APOD, SLAMF7, ARHGAP6, P2RY6, NFATC3, GLDN, PRKACB, FHOD3, LRIG1, TBXA2R, ZBED3, RNF150, EXPH5, LURAP1L, SLC16A6, IFI16, RUBCNL, GPAT2, INMT, PAQR5, SERPINI2, C12orf76, TTC39C, FAM178B, BEND5, ELK3, GRXCR2, NINJ2, EXOC3L2, MCF2L, LRRC17, TPRN, FGFBP2, TUBB2B, TNFSF14, FYB1, MDFI, TSC22D3, TUBAL3, KCNIP3, PBX4, ROPN1L, PLEKHG5, SGCA, FRK, JMY, SLC61A1, ST3GAL5, RRP12, PTGER4, KANK4, ADAM10, EN2, THEM6, GABRA4, CEACAM4, DMRTA2, NCOR1, PHF7, COLQ, FGD4, ADAMTS15, EGR3, EMX1, HOXA1, TMEM87B, HPCAL1, ZCCHC24, KLHDC3, PNPLA7, FOXL2, NOP16, CLEC5A, P3H4, ZNF385B, KAZN, AHDC1, TRAK2, THY1, KIRREL1, CEACAM1, LMO2, IDO2, SCIN, PAK5, TTC7A, PPP1R1C, SCLT1, GNA14, NRGN, CCL23, CGN, JUP, NRXN1, PRMT2IP, STK26, TET1, GSG1L, CAPN11, OBSCN, IL33, FANCE, PEX26, TIPE3, ZSCAN31, TBX21, PSMB9, SLC8A1, RIMBP3C, TNFSF13B, AMOTL2, CCL4L2, SAMD10, SLAMF6, RHOBTB1, MGAT4C, DPY19L2, VGLL2, FBXL20, OR52K2, SELPLG, TWNK, APOL4, CISH, PRR12, IFNB1, MPO, ANKRD33B, TFAP4, MRPS18A, IRF2BP2, MCOLN2, GDF11, DAG1, MMP17, UBA7, ADAM28, CYP7B1, UNC5A, ARHGAP44, CARNS1, CNKSR2, HAPLN1, ISG20, KDM3B, L1TD1, STEAP4, ZNF683, TAF9B, IRAG2, SYCE1, HERC5, ZNF521, RTN4R, IGFN1, STAP1, PTPRF, EPHA2, RCOR3, TMEM171, MOXD1, VIPR1, ANXA3, PLAAT2, HOXA10, SLC2A11, IL2RB, DRC3, PPFIA2, FCAMR, IFITM1, ELFN2, HES6, GBP4, DENND5A, ACOD1, NHLRC4, RAB17, PTP4A3, ZBTB16, EPB41L1, JHY, RBMS3, MRAS, OAF, IL7R, CBFA2T3, IGSF6, SYT12, SDSL, KCNA2, CLIP4, CAMK1G, PNOC, FMO5, CADM2, ELFN1, MAP10, KLHL13, NRAP, WFDC1, CFH, ITGB8, ARHGAP20, MAGEF1, ZNF275, FAM53B, OCSTAMP, HSD3B7, NKD2, ACP6, RNASE1, VAT1L, KCNG1, PHYHIP, APOL6, DENND2C, PRL, SMAD2, CRHR2, COL11A2, GRIP2, LRRFIP2, TRPM2, PLA2G2C, GATA2, CPVL, EPB41L3, CNTN5, STAR, LONRF2, ACP5, CEACAM6, CMKLR1, FLG2, CILK1, FN3K, TMEM106A, TMEM163, ABCD2, SEC14L1, SCARA3, STAC2, IRF4, LRRC10B, JCAD, FBXO6, TAB1, C22orf42, LAMP3, CADM1, PGBD5, LTBP1, DGKG, TRIM25, FAM78A, EPM2AIP1, ADAMTS1, NDRG2, KRT86, CFAP161, WNT6, PTPN7, GOLGA8R, FAM20A, ZKSCAN4, SECTM1, RNASE6, TNFAIP6, TMEM52, PLXNA4, AGPAT5, TBC1D8, DMKN, IER3, ATP8B4, RHOH, VGF, MOAP1, PITPNC1, RAB40B, SYTL2, AK5, GABRD, FPR2, ZNF618, SYT7, EDN1, NR2F6, C1QA, GPRC5A, INHBB, ZNF652, GPR158, IL15, CCL28, LRRC3B, MR1, IFITM3, BIK, BMP2, B3GNT7, ZBTB10, CPT1A, ASB13, SLC30A1, CD14, OR52K1, CYP46A1, KCNK15, TIMP4, GFI1, PLAC8, CST9L, TNNI2, AIM2, RAI1, C3AR1, LRCOL1, SH3TC1, PI16, PROX1, AKAP1, TGM1, KLF5, SHC4, TMEM253, AMIGO1, MYO10, CLN8, TESC, GPR132, TNFSF9, CARD16, PDGFRB, HTRA3, MYO18A, TMEM229B, TNFRSF4, TUBB2A, WNT10A, TNNC2, CDC42EP3, LPIN3, DPP4, LPGAT1, ITPR1, PARP14, C1R, CDH9, PLEKHA2, THNSL1, BTBD3, HOXA7, BAIAP2, EDNRA, SAMSN1, VSIR, PLSCR4, SRC, CHST12, LGALS2, TNFSF8, CDCP1, APOBEC3F, PTK7, GGT5, PIK3IP1, TMEM121B, NT5C3A, PLAT, POU2F2, CCDC180, CCDC88C, FLT3, MYRF, DLG3, RHCG, PLSCR1, INKA1, SHROOM3, RGS18, PAX5, CCRL2, CCL5, TMEFF2, ARHGEF40, CCDC102A, NPY1R, ACAP1, PNMA5, BRD3, RIPK2, C1QB, KLHDC2, CNKSR3, CHAC1, MTMR12, DOK4, NRG2, MPP4, SESN1, SPATA1, APLNR, ARTN, MEF2C, AKR1C3, SEMA4D, MGAT3, RASGEF1C, TSPAN1, KIAA0930, PCDHGA6, MUCL3, HOXA13, ETV7, SYNPO2, GBP1, ADAMTS7, GOLGA6L7, FIGN, TMEM255A, KIAA0040, CXCL9, BMP4, PCDHGA10, MDK, CD80, CHKA, PMFBP1, SYCP2L, RASGRF1, ISL2, CCDC121, STEAP3, LIN7A, CCL4, BARX1, TRANK1, ZFP30, PCDHGA8, KLHL21, PTPRO, IL18RAP, PLIN5, PCDHGB6, GDF7, ZNF362, ANKRD29, RRAD, MTMR10, RNF43, NUGGC, PDCD1LG2, HMX3, ARX, PINLYP, MAGI3, STRADB, TCF7L1, CAMKK1, GSDMB, ANKRD36, ZFP69, ITGA4, FHL1, PPP1R14A, ADGRB2, MYO7B, ZNF541, OAS1, RNF217, SOX12, IL36RN, CPAMD8, KCNIP2, RCN1, CHST10, PIP4K2A, CD84, EPS8L3, SPNS2, BATF, TMEM176A, FCRLB, CHST13, MPST, IRS1, INAFM2, TTLL1, ROR1, MTSS2, CSGALNACT1, SOST, DGKH, ACVR1, PLAC9, TBC1D2, HEG1, ZNF385D, MUC1, ATP8A1, TBL1X, KLHL4, ADGRB3, ENTPD2, PPP1R3D, PMP22, AQP3, ADO, METTL27, GBP3, FOSB, RADX, BCL7A, CHIT1, APOBEC3G, SHISA3, NR4A3, EVI2B, SLCO5A1, GRM4, FOLH1, PDGFRA, DNM3, KDM6A, BBS10, FOXO6, IER5L, USP2, LCNL1, SIGLEC9, NSD1, C4orf54, TLR3, TRPM1, ADORA2B, RSAD2, RNF144A, ELP3, C3orf80, NIPAL1, SLC30A3, ZMYND8, CD244, MSR1, LIF, PRCD, DLX5, JMJD1C, GCNT1, KLF13, VWF, GPR153, ID1, KCNMA1, RARG, EPHA7, TM4SF1, PTGIR, TPD52L1, DENND3, NHERF1, RFX7, SMPDL3B, RAB37, NIBAN1, LRRFIP1, ZNF174, DUSP14, GALM, NR4A1, ADGRE1, CXCL10, SNX4, DLX6, DDN, SMAD9, CSF2, GIMAP4, ETV3L, PRF1, RAB3A, CD1C, FBXL22, WFDC10A, GDF15, CALHM2, LILRA6, SYNM, TRAM2, PYHIN1, SPN, CHD6, MIMS2, PPP1R13B, CD163, KBTBD7, TANC1, ABCG2, RAG1, FBLN1, SBSN, FAM217B, RGL1, JDP2, ESRRG, BRPF1, CLSTN3, SEMA3G, EMILIN3, VWDE, SNAI3, MIF4GD, LIFR, TUBA8, CAMK2B, TRAFD1, HRH2, CD209, SLC9C2, GPR85, FUT7, NCK2, TSPAN17, PCDHAC2, PRSS56, SARM1, SCIMP, CAMKV, KIF7, GIMAP6, ZNF365, NOS2, MX2, SORCS2, SLC16A7, RASL11B, UBL4B, PPFIA4, LAT, CIMIP6, COL5A3, SIGLEC7, ZNF107, INPP4A, CCDC3, KRT79, ILDR2, PALD1, PRSS22, RTL3, FGL2, DLL4, SSTR2, SNX30, C2CD4A, TGFB2, ALOX15, DCSTAMP, FAM227B, ARHGAP23, PKDCC, LPAR6, STAT5A, MAN1C1, EFNB2, SLC16A2, NRROS, KLRC1, LHX9, SNCG, ZNF445, DYSF, SP110, NUPR1, IFI44L, PBX1
Column: 41587_2023_1964_MOESM3_ESM.xlsx-Supplementary_Table_2e-Supplementary_Table_2e_Downstream_gene_programs_from_knock-down_screen_Figure_5d

Genes (1659): ARL8B, C2CD2L, PPTC7, NCCRP1, MS4A7, SNRPD3, SPTLC1, MTMR3, LAPTM5, CSRP1, USF1, TMEM126B, DENND4A, TNFRSF1B, UQCRB, DSTN, PREB, CD14, XAF1, RUNX3, TMEM109, PIAS2, FNIP1, PRDX5, GPR65, WDSUB1, NELFB, IER3IP1, ARL1, SNIP1, KBTBD11, ARF4, HYOU1, C2, RUVBL1, KSR2, ETFB, IL24, ST6GAL1, ZFAND5, SERPINE1, ZNF652, PINX1, CREG1, PAPSS2, SULF2, MPZL2, RGS10, C3AR1, ARHGAP24, ZSWIM6, SATB1, RIC8A, EID2B, FOXQ1, ATM, DLX5, MED20, VAT1, TREM2, TAP2, SLTM, NPAS3, TRAF2, SNAPC1, NFYB, ARHGAP25, DENND11, VARS2, NCF4, N4BP2, TNK2, MCM3AP, MAP3K7, BAX, FBP1, RGS18, TKT, PCBD1, CD38, AGPAT2, PSMB9, RNGTT, UBE2E2, SURF6, SKAP2, DENND2D, UQCR10, NUP54, IRF2, RRBP1, TOR1B, NOP16, TRAM1, SQLE, CD22, SLA, MAP1LC3A, CFD, ZNF800, VAMP5, CD83, RAB18, PTPN6, HTATIP2, RPL38, MS4A6A, DRC9, PANX2, CTSA, TFCP2, NT5E, CCT7, SP100, PLD3, C1QTNF1, RBL2, ATP2B4, SURF4, GMPPA, SLC2A5, NISCH, PLIN3, PARP12, DNASE2, CHD4, SOX4, STAT6, ATOSB, ELF2, ATOSA, ZNF148, STX6, SP4, UPF2, TSPO, LSS, NFYC, NCOR2, CAT, LAP3, OGA, RIN2, RNASE6, GAS2L3, SLC71A2, YTHDF3, EBI3, IFNAR1, TBC1D14, POLR2L, SLU7, FNDC3B, NFKB1, LEP, UGCG, IFI35, APPL2, WTAP, APOL3, TMEM134, GBP2, TJP2, SLC35C1, ADORA2A, PLA2G7, ZNF697, IRS2, IER3, MAPRE2, IQCN, CFB, HMG20B, C2CD5, CLYBL, GAD1, F3, TYK2, SLC7A5, PHACTR2, NR4A2, POGLUT3, NAGA, EHMT2, LRPAP1, DNMT1, FCGR2B, IFRD1, STXBP2, UBE2L6, SLC38A6, MYO5A, TXLNA, LY6E, TLE3, RNF144B, BRPF1, CDK5RAP3, AP3B1, ATG16L1, VASH1, SLC29A3, CTNNBL1, CLEC4A, ANXA1, ERICH1, NCKAP1L, SPP1, RPN1, P2RY11, MRM3, MAD1L1, GBP1, MAPK3, COQ2, SLBP, TCN2, TAS2R39, SPAG9, TMEM170A, RCVRN, LGALS1, CDC42SE1, HECTD3, PIGH, FERMT3, CCND3, RHOF, CDKN1A, ZNF503, LDAF1, CTNNBIP1, ADO, TCF4, IRF9, STING1, PHLDB1, PLA2G4A, CCDC77, ATF3, SERPINA1, PITX2, BCAS4, QPCT, EPM2AIP1, PRDM1, AGAP3, NOTCH4, PKD2L1, TTC38, GTF2F1, DICER1, NUMA1, IL6ST, ITGB2, SLAMF9, SEC13, AVPI1, CRISPLD2, TCF7L2, IFIT5, PTGER4, SIRPA, JUN, MRPL51, PTGIR, SEMA4B, UPF1, NEK6, ZSWIM1, CCPG1, ARMC10, TXNDC11, MITF, CUX1, SENP2, NAAA, ACVR2A, CDKN1B, DAD1, SP3, CLASRP, PGM3, ABHD14A, P2RY13, GZMA, OLIG2, RC3H2, BCL2A1, S100P, TOM1, IRAK2, MORC3, KCNN4, IFIT3, DDAH2, GIMAP4, PCNX1, ETV6, CEMIP, GEMIN4, NDUFB3, NFKBIE, PNRC1, TLR2, SOWAHC, ACAD9, IL2RA, HDAC1, TOMM34, COMMD7, RNF175, MVD, STAC, GSDMA, RFX1, HEXIM1, UBE2Z, MSRA, SLC9A9, HSF2, SLC24A4, S1PR3, CEBPA, ATP5F1D, C5AR1, ATF5, SPI1, LMO2, PDLIM1, NECTIN2, ZNF266, CYFIP2, CSF1R, IL18BP, FADD, TADA3, COL22A1, RAB24, RAB5A, MMP1, ECI1, IL18R1, MX1, PIM1, GPSM3, SRSF1, STXBP5, TRMT61A, SPOCD1, MAML1, TMEM97, CD47, TUT4, PARP6, CD40, RPS19BP1, LILRB3, GLDN, TTC33, HSPA1B, MEF2C, ARF5, ZNF319, MYO1G, ZBTB5, HLA-DPB1, IFNGR2, EIF4G1, RASAL1, OSGEP, RB1CC1, HIF1A, XRCC5, SNRPB2, PHLDA1, SLC29A1, PTBP2, PNPLA6, DCAF12, IGSF6, RNF40, ANKRD50, TPM2, NCOA1, OSBPL8, RPL9, TMEM176A, CUEDC2, RREB1, MSLN, DENR, ZSWIM8, UBP1, NOP53, RGL1, TAF8, FHIP2A, IFI27L2, JAK2, PHF19, KLHL27, NCBP2, PTPN2, TTLL4, HNRNPU, TLR1, STX11, ELL, NDUFB8, OGFRL1, DENND5A, RSAD2, CBLL1, RALBP1, L3MBTL3, SRSF4, PILRA, CDC50A, DESI2, HACD3, RAB40C, STAT3, SLC2A3, GCLC, NPL, MUC1, PARP11, KAT2B, PIAS1, FAM120A, OLIG1, LMNB1, ABLIM1, LMO4, RNASE3, VPS4A, KLRD1, DNAJB11, SYPL1, DCTN1, TRIM25, SLC25A1, RNF24, COLEC12, ZNF79, COQ10B, ANGEL1, PPARD, ADGRG1, DESI1, OGFR, TRIB3, AHR, STUB1, KLRB1, ARHGDIB, IL32, ERGIC1, TMEM160, TSHZ1, CCDC86, ABCC5, LGALS3, NCK1, CNOT8, LRRC8C, JOSD2, MBTPS1, TICAM1, ASPH, GHITM, CD151, TIFAB, SMARCB1, TAX1BP3, DGAT2, MEN1, TTC13, BIN1, CTSF, PLA1A, TRA2A, TBC1D2, SEMA4D, SLC1A3, BATF3, RPL15, DEK, PHPT1, CNIH1, PPP1R15B, TAF5, TLR10, FBXO6, SETX, RPS21, STAT4, LAMP3, IRF5, TIMM23, MCL1, BARD1, MGLL, FGL2, TNFAIP8, NDUFV3, ALAS1, SMAD7, NLRP12, MIB2, CTSL, DHX58, MREG, USP21, ZNF410, ADM, GPAT4, TFPI, YIF1B, DUSP5, NAPSA, MPZL1, CISD1, SPNS1, PPM1F, ETV4, IRF4, SGK1, CASP4, LRRC25, DRC7, LGMN, TSPAN18, BHLHE22, HLTF, SAR1A, CTR9, ZNF438, WDR1, HEY1, RMDN3, SMAD2, GTF3C6, TSPAN17, GTF2B, OPA1, STOML2, N4BP2L1, SQSTM1, POFUT1, KCNJ5, ANKFY1, MAP7D1, NOD2, ZNF766, CLSTN1, HLA-DMB, RASGRP1, TMEM175, NIP7, BZW2, TESPA1, ZZZ3, ZMAT3, TBK1, TRIM38, WDR82, TFPT, RAB5B, ITGAM, ARNT, POLD1, KCNK3, PASK, IRF1, IDI1, KLF4, MAP3K20, MRPL52, TMEM80, SEC61G, RUNX1, CDC42SE2, KBTBD2, H4C8, MOB3B, CHPF2, ABCG1, LILRA5, RHOU, CYP1B1, COX7A2, IBTK, RIGI, PELO, ATXN7L3, EEIG1, NIBAN2, MED23, GYPC, TEF, APBB3, H4C5, ARID4B, GGH, WBP4, PAX3, FEM1C, RHOC, VAMP1, IL19, HSD3B7, EFCAB14, FAM20C, ANG, NDUFA6, DLL1, ZBTB21, ARAP2, MAX, H1-0, TBC1D2B, CA12, SRPRA, TTC4, PSTPIP2, DPEP2, ZMIZ1, ARL6IP5, PYHIN1, RABGAP1L, CITED2, TBCE, PTPA, TMED9, METTL13, HERC1, IFI44, DHDDS, TMEM63A, MN1, LIMA1, MYL12A, HEYL, EVI2B, PFDN5, TACC1, SEC24C, POLDIP3, VRK2, PCID2, A2M, LMBRD1, CNRIP1, IL16, TRPM2, EIF3B, TNFSF8, MAPKAPK3, DEPTOR, DOCK8, PPID, PHF13, NGRN, GRN, NPC1, SFT2D2, SBNO2, CD72, NELFCD, NME3, GATAD2B, PANX1, ZBTB14, NOD1, TMED2, ZNF419, PNN, SGMS1, IMP3, ANKRD44, ISG20, TOLLIP, PIK3R1, CTSS, PRRG4, BTG2, MRPS16, FUS, AXL, MEGF9, SSBP1, AIF1, FCGR2A, CRIM1, TRIM22, GLUL, FNBP4, CYP2S1, CD70, KLHL12, PSMB8, PMAIP1, MRTFA, FAM117B, YRDC, DGCR6, IL18RAP, ARHGAP30, GABPB2, TFRC, SIRT1, COPS8, ME2, PLPPR1, MNT, SC5D, USP42, FRAT2, ARFGAP3, MYD88, PKNOX1, RBCK1, ORAI2, OSGIN1, CCL24, LCOR, ARHGEF1, PUS3, EIF2S1, COBLL1, FURIN, HLA-F, ZDHHC5, LONRF1, RTN4, PARP9, GABPB1, WIPF1, RPS29, ALG3, TFB2M, CD69, ACVR1, ST3GAL6, SKIC8, FCMR, PRRC2A, HIF3A, FCN1, RO60, STK4, CD58, AGO2, GNA13, IRAK3, MACROH2A1, AHSA1, KYNU, BIRC3, MIF, CTNS, CARD9, POLR2E, SQOR, ZNF467, RAB31, CSF2, CLIP4, DMAP1, MAP2K2, PGM5, MT2A, DNAJA4, MOGS, CLCF1, IFI16, SLC22A15, NUAK1, PPAN, TRAF3, LGALS9, IFI44L, FLVCR2, NDUFB5, CCL5, HINFP, CD82, CYLD, SMOX, ITGB8, ARID5B, CEBPG, UBA7, ISCU, OAS3, GUSB, HERPUD2, DNAJB9, PVR, MAPK1, FLNB, TLN1, PRSS23, TGIF1, MGAT2, DOK2, TRAPPC9, TICAM2, KLF13, COPE, TCFL5, FUCA1, CYBA, RNASE4, USF2, ADSS1, HNRNPM, SPINT2, HERPUD1, ZNF175, RDH14, SNW1, ABCA1, NR2C2, RRAGD, CYTH4, ANKRD28, TKFC, RRM1, FAM111A, CHERP, CORO1C, SMG7, S100A11, RCL1, ATF1, DUSP1, ABL1, BCAT1, IKBKE, NR1H2, AIM2, SEL1L3, SLC22A4, LYN, MAP3K4, CXXC1, DHX29, INF2, CSF1, ZC3H15, PHF23, MICB, VKORC1L1, CRADD, MRPL33, PISD, DAXX, PLAC8, ZNF25, GPR84, RAPGEF2, MTF1, RIPOR2, CCDC88A, TM4SF19, RETN, ARHGEF3, PTCRA, ERCC2, CLEC4E, NFIL3, SEMA4A, LHFPL2, GRB2, GNPTAB, APEX1, TMEM44, ACSL1, HNRNPAB, NAA38, JUND, NES, AOAH, CCND1, TRIP6, COX5B, PRCP, MED1, MIF4GD, FADS1, KLF2, ITPA, ADAM8, PELI1, COX6B1, SMAD4, AGFG1, C3, CCT6A, IRF7, BCL2L1, GATB, RAD54B, ARHGEF2, KLF9, BRSK1, CHIC2, APOL2, BID, HAVCR2, MFHAS1, NR4A3, IFI30, P4HTM, S100A10, VHL, OSBP, ACP5, PIP, PPP2R2B, SELL, DUSP6, DYRK1A, SAV1, OAS2, SYTL2, TRIM26, TRIM28, NKG7, ZNF830, PTPN12, CXCL14, ILF3, PFDN1, MRPS35, SLC35A4, TM4SF1, SLC71A1, HNRNPL, PSME1, MICU2, NFKBIZ, DNAJC4, IRF2BP2, SARAF, IFNB1, ZFP91, EDEM2, FHOD1, OASL, ZNF525, TNFRSF25, IFIT1, MAN1C1, AP2M1, ZNF318, DUSP3, CREBBP, ACOD1, TGOLN2, NDST2, ZBED5, BHLHE41, RERE, PHF20L1, SLC35B1, CERS6, UBE2J1, XRN1, GNB4, B3GNT2, CD36, IFFO2, FCRL3, SDF4, MCM5, TIRAP, MEF2A, GSR, TGFBRAP1, NKX3-1, ATP5MC1, IFITM2, CCL2, CEBPZ, CDH23, ANTXR2, TWF2, NBL1, CLTA, DHCR24, GIMAP8, PTGS2, CYP27A1, TEX2, SAMD4B, SLC7A11, TNFRSF9, UHMK1, NUP210, LARP7, SETD4, HSCB, TRIM21, SLC39A6, CASP1, GABARAPL1, TUBB6, NCAPD2, ICAM3, NFE2, H2BC3, IL27RA, ABCF1, MINDY1, CXCL9, MMP25, OCIAD2, ZBTB4, ITPR2, SP2, MS4A4A, MAST3, PTAFR, ERAP2, TGFBI, RILPL2, CLDND1, HSPH1, ZBTB16, PDGFB, TMEM14C, GTF3C1, CCNC, CNN2, ATP2C1, MATR3, P2RX7, ACTR1A, KAT5, TSPAN4, ADCY4, SRSF9, FCAR, SLC38A2, ZBTB40, SLA2, TRIM8, LSM5, PPP1R16B, ITGA5, KRAS, IRF3, TNIP1, SAMD9L, CD164, ETS1, ST8SIA4, RAB2B, SOD2, ZNF24, SLC49A4, CBX7, BCL6, TIAM1, CD37, MDM2, TMEM123, GPX4, EMC4, TIGD5, IDH2, CLEC5A, MLX, RPLP0, SHKBP1, RBM43, CCR3, MAEA, ARAP3, SLC36A4, MTMR11, EZH2, ADAR, ARPC4, TIMP3, PCGF2, LY9, PER2, MCUB, PIP4K2A, CYP4B1, LONP1, SLC16A6, TMT1A, NSMCE2, MXD1, PIAS4, STBD1, YWHAZ, SCPEP1, TDRD6, WARS1, TUBGCP2, SSH1, RAB27A, TRIB1, FHIP2B, GTF2H1, TGFBR3, CCL13, SND1, SEC11C, RAC2, TLR6, FDPS, RNASE1, LYSMD4, MED21, ZNF224, ZMAT5, INPP1, MMD, TGM2, TXNRD1, PARP14, METTL21A, NUMB, PHKB, DAB2, MERTK, HLX, TMEM170B, GPAA1, DTWD2, PTPMT1, GGA1, CRELD2, PRDM8, RPAIN, MAFB, MGST1, GNPDA1, HAS1, SMARCC2, TSG101, RPS24, YEATS4, AUTS2, RABGGTA, RBP7, CEBPB, ROMO1, CCL7, DHPS, CLEC16A, H3C10, PLEKHO2, CCDC117, SRF, PIEZO1, ZNF384, S100A12, MED10, BTF3, TSPAN13, ASPHD2, AP3M1, SLC66A3, CCDC88B, LTB, CSTF2T, SLC27A3, RBM25, XBP1, CTSZ, HSD11B1L, MZF1, TREM1, KEAP1, ITPKB, ARHGAP22, TRIM16, ADIPOR2, USP10, TOB1, PAX8, OAT, TLR4, MS4A14, P2RY14, SLC7A7, SEMA6B, ZBTB17, IRF8, U2AF2, ADAMDEC1, THBS1, TNFSF14, VPS35, PICALM, DIABLO, EMILIN2, CCL20, MX2, SPRY2, EPHB2, MLLT3, CMPK2, CAMSAP1, ME1, MAP3K1, DEAF1, MINK1, TBC1D9, ADSL, GNG2, PDIA4, EFHD2, SLAMF1, TRERF1, MGRN1, IL10, PSMA6, CHP1, ZFP36L1, TUBGCP6, YBX3, FUT4, PEDS1-UBE2V1, PHACTR1, PPP1R18, DEDD2, CMKLR1, FAH, CANT1, CUEDC1, ING2, NEU1, CYTH1, UBE2L3, TEAD4, EXO5, GPR18, G6PC3, C1QBP, BCL2L13, ADGRE5, TRIM56, TRIM44, BASP1, GMCL1, HDAC9, CBLB, NT5DC2, SAMSN1, SIL1, PDCL3, PAOX, CTNND1, SUOX, CTPS1, POLB, GZMH, TMEM176B, GOT1, TCF12, SCAND1, ARPC1B, TMEM144, CCND2, CD163L1, ZBTB2, MED30, SDHAF2, NRIP3, SRC, XKR6, CXCL2, TFAP4, GIMAP2, OLR1, THADA, KRT10, SRGN, ALDH1A1, CAPZB, TSC22D2, EIF4G2, NCEH1, PPCS, FOSL2, IL11RA, TNS1, CAPZA2, ARV1, NEMP1, CLEC10A, RASSF5, FUBP3, GPBAR1, STRN3, HNRNPC, SPIRE1, SLC35A1, HSD17B14, MAPK13, B4GALT1, MMP7, HLA-DPA1, NFIA, PLSCR3, DCK, RSPRY1, MTSS1, ZC3HC1, SP110, RNASE2, SOCS3, LRRK2, MRPL50, MBD1, GFRA2, H1-2, NDUFB6, H2BC5, MS4A6E, SWAP70, LACTB, PIP4P1, IQGAP2, FZR1, EPAS1, TPRG1L, TNS3, TAP1, NDUFB2, HAX1, SERPINB2, TYMP, ALDH1A2, ST6GALNAC4, VPS28, EDF1, ZNF160, UQCRH, KLF6, MYOF, GNG10, C1QC, HBP1, DHRS3, PPA2, SKI, TNFSF13B, ACOT13, PLIN2, PAF1, RABGGTB, CIITA, RNF135, NLRX1, NFIC, ZNF473, LSP1, KIF1B, CHMP5, SLC44A1, CD19, CARD11, HIVEP1, H3C11, ZSWIM4, RBBP6, SMAP2, HES6, CCM2, FABP4, NT5C, LZTR1, EIF5, PRKCD, ERO1A, DPP7, DECR1, AKR1C3, ANPEP, GSPT1, MAN2C1, HES4, TPMT, EIF3I, ACTL6A, IQCK, SLC25A28, STAB1, IL6R, NIF3L1, FNDC3A, GLIS3, MTIF3, MYPOP, M6PR, SRP68, ICA1, TMEM131, EFR3A, CD300LF, NXF1, SREBF1, RNF25, STAMBPL1, FAM120AOS, FAM107B, RFTN1, TOP3A, LSM3, DHRS11, ZNF256, CLIC1, NMT2, MAT2B, ALCAM, KDM5B, CLPTM1L, SLC4A5, PRKCH, HSPA5, NUCB2, TP53BP2, ZNF787, FPR2, YY1, DHRS9, ATF6, CALHM6, LYZ, TRIM24, FSCN1, BMAL1, SIVA1, CDK5RAP2, LEF1, CD300A, RGS16, PPIA, BTG1, BUD13, ANXA4, AIP, SAMD3, UCHL3, BCAR3, DIAPH1, SCO2, EML3, RAB33B, SNX27, CDK1, XPR1, EPSTI1, PIK3IP1, SNX17, DERL1, PDCD10, MTA2, S1PR1, SRXN1, ST3GAL1, TMED4, MAP2K7, ZNF350, HPSE, DPM3, DEDD, TPRA1, PES1, GPR160, SLC37A4, BLTP3A, DR1, TLK1, NAB1, CBX3, NAE1, ETV7, PSMD6, LARP1, ABCC4, PLAU, DDOST, SPATA13, SPHK2, ZC3HAV1, GHDC, CNOT2, TFEB, ADD3, E2F4, POLR1D, MDM4, SLC41A2, HMGB1, CREB5, CTNNB1, PHF11, MAP3K11, JARID2, ZNF430, CASP3, MZT2A, RCSD1, ITLN1, MBOAT7, LAT, LY96, ARID1A, CKAP4, COLGALT1, PILRB, JAML, ELK4, SF1, INO80C, SLC25A39, CTBP1, WDR81, TCIRG1, LPIN1, LYSMD2, RPLP1, TGFBR2, MAP3K8, SLC11A1, WASHC4, SMARCA4, MAF, UBALD2, ANKRD1, SLC15A4, TBC1D22A, CD93, DEGS1, SLC38A1, LRRC32, APOBEC3A, PLPP3, YTHDF1, EMC6, MTERF3, HAMP, RARRES1, PPARG, LRRC42, FOXP1, HCAR3, KAT8, HMGN1, GPR183, SKIL, INPP5D, TSC22D1, ETS2, SERPINF1, PAPLN, SCARB2, GTF3A, RPL17, ATP6V1E1, ZYX, PLEK, PMP22, ID2, NBN, EAF1, PDCD4, SSR1, BATF2, H2BC12, SLCO2B1, ATP6V0D1, CYBRD1, FBXW5, TTLL3, LPL, UGP2, KLF7, ING1, MACROH2A2, PPM1K, NOP2, CD3D, SLC3A2, ANGPTL6, AMD1, ABHD17C, RIPK2, RPSA, JAZF1, EED, IL1RN, IL15, NPC2, TIAL1, IL1R1, PLTP, ELOVL5, CPM, EIF4A2, FAM149B1, SH3GLB2, PRKAA1, TRMT112, ITPRIPL2, NRAS, ARRDC3, TAPBP, RBP1, PFKFB4, POLR1H, CD300LB, DDX43, GAS6, GRWD1, NCOA3, SPEN, ZNF76, SLC4A2, RALB, AMPD3, PML, SLC35F5, SERTAD2, SIRT2, GTPBP8, NFRKB, DNTTIP1, PNP, SLC75A1, JAG1, FBRS, PCCB, PIGK, RBM34, MET, SDSL, TNFRSF21, MINDY3, PDGFRL, EGLN2, SIGMAR1, CACNA2D3, NIFK, TTF2, ARL6IP6, CD2BP2
Column: 41587_2023_1964_MOESM3_ESM.xlsx-Supplementary_Table_5b-Supplementary_Table_5b_Posterior_probability_of_colocalization_and_genetic_correlation_estimates_for_all_cis-trans_gene_pairs

Paper: PMC11035494 (part 2 of 2)
